Source: Rummagene, which extracts columns of genes from supplementary tables. Genes are given as human symbols even where the study used another organism, and not in the table's order.

Genes (1964): LANCL2, NUCKS1, FKBP10, TRIP6, EMD, CUL2, SUMO1, LUC7L, MIER1, TSLIG2, LSM8, MORC2, AP2B1, CPSF3, WDR5, PEAK1, EIF2S1, TP53, TRMT1, ZNF638, AHSA1, CEP192, GMNN, ALDH9A1, EIF4B, CFAP298, KBTBD3, PMPCB, SNW1, EIF4A1, BRD2, HADH, UTP14A, CUL1, GABPA, MIF, RPL11, YWHAQ, SHTN1, PTBP2, LYPLA2, CARHSP1, IAH1, LTA4H, NCAPG, PNMA8A, IARS1, FTO, PPP2R1A, TSLIG3B, CHTOP, MCCC1, HMG20B, AUTS2, PSMC3, RAD9A, ALDH18A1, CDC27, PSIP1, TOP1, CIZ1, RNF214, YTHDC1, UBE2C, AP1G1, RSF1, H2BC18, RBBP9, EYA3, GRN, RAN, UBE4B, LMAN1, H1-0, DROSHA, SH3GL1, LYPLAL1, FOXC1, PBX1, RNGTT, RPA1, AMOT, TXN, PSMD10, HMBS, RCC1, DCTPP1, SETD7, CREG1, CBX3, WARS1, EEF2, HNRNPC, USP28, DENR, UBA2, SAR1B, RBM6, RIOX2, DCAF7, RPL21, EIF3L, PSMD2, RPL7, PRKAR2A, ALDOC, DTD1, PPIB, CFL1, DDX21, AGFG1, HMGCS1, BOLA1, NUDT5, PPL, GPS1, VDAC2, RBM26, PSMC5, LARP7, TERF2IP, SNU13, HNRNPDL, CALR, EXOSC3, RPL15, COPS4, CFAP210, PKM, CDK1, UBA3, MAP4, HDAC2, RPL23A, SRRT, SUPT6H, LGALS1, ZC3H11A, PCCA, PHF23, PDE12, EXOSC5, ANP32E, PPP1CB, PPIG, TLK2, ACTR8, HMGB1, STARD7, H2AZ2, SRRM2, GMEB2, CBX5, BKGD, ZNF30, CASP3, CRK, HSD17B4, JCAD, SEC23A, RPL10, TCOF1, ARID4B, LAMC1, KMT2A, RBBP4, CHCHD3, CYCS, HDDC2, MRGBP, DHX30, C3orf38, CYRIB, PSMD8, GTF2A1, EEF1G, RPL5, HSPA2, GTF2F1, DDX1, CLIC1, CAPZB, NUCLEOLIN, SNIP1, DHX36, MICALL1, DDAH1, RPS12, PIN1, TAF15, UBE2T, HNRNPA1, NPM1, GPI, ARIH1, RCN1, SNAP23, HADHB, UCK1, TCF3, DPP3, RFC1, DUT, TLN1, STAG2, XRCC6, SDHB, EAPP, CASP6, RPL24, SFXN1, RPL39, GSR, CALD1, GMPPB, GLYR1, CSE1L, EXOSC7, IPO5, PSMC1, BRMS1L, REXO2, DDT, MAGOH, NUP58, DCK, SUPT16H, PSMA1, PPIH, PARP1, SYNCRIP, BSG, PPWD1, PRIM1, RPLP1, DDX23, RNF40, TRMT5, TXNDC5, TSPAN10, PPME1, SPEN, ASF1A, CLTC, DSN1, TUFM, BBS1, NAXE, KHSRP, SIRT1, DNAJA1, RAB5C, MCM7, NAP1L4, SRSF3, HHLA1, PPM1B, PRCC, PSMB7, MARS1, CHEK1, FKBP1A, POLR2C, BLVRB, HSD17B10, DDA1, ZC3HAV1L, ATXN2, G6PD, UBE2L3, YBX1, PSMD9, NOP2, RPS9, PSMB6, ANXA1, NSMCE1, EZR, ARIH2, TSR1, CEP170, ARGLU1, MCM6, UBE2N, SUMO2, P4HB, PPP1R10, MAPK1, GPX1, SUGP1, MDC1, OGFR, LMNA, YTHDF2, HSPB1, PCID2, CAP1, KIF2A, PTMA, CCT6B, RBM28, TIGAR, RBM4, ACP1, DEK, CLINT1, SDE2, GATAD2A, ANP32B, AK1, SRI, RPL19, HGS, TMEM64, UBQLN1, PDCD4, NUDT1, PSMD14, PC, EIF5, NUSAP1, KPNB1, APEH, PGAM1, CMAS, NHERF1, POLR2E, HDGFL2, OGFOD1, CCDC6, MSH6, WDR12, YARS1, SEC31A, PRMT5, WAPL, TBCA, TUBB, ZIC5, MBD3, LEO1, GCA, POLR3F, NOMO2, ZC3HC1, CUX1, MCM4, DDB1, CDC5L, RBM7, TPMT, SEPHS1, FAM169A, CACYBP, PSMA3, NPEPPS, FANCD2, GSTP1, RANGAP1, EIF3I, CMBL, RPL14, DARS1, RPS2, RPL32, SRSF5, C9orf40, IWS1, MEMO1, CBX2, PSMD6, PDCD6IP, SUZ12, RAD18, LACTB2, CSTF3, PDXK, COPA, PRPS1, RPS6, ZRANB2, CEP290, RAD50, PSMD11, NAA10, SRCAP, RPL3, MED8, SOD1, TXNRD1, GCLM, CSNK2A1, HNRNPH2, CDKN2AIP, RRP1B, TIPRL, FSCN1, PELO, ACTL6A, AK2, COPS2, SLTM, GATAD2B, UBE3A, AKR1B1, ZFYVE19, ZNF384, CHMP1A, PRMT1, RPL8, CRYZ, SYNE2, NYNRIN, DAXX, SF3A1, U2AF2, NSRP1, LUC7L2, OGT, CCT2, TBL3, TOR1AIP1, RAP1B, RPS3, SART3, METTL3, ENAH, PRPF38A, MIS12, NCOR1, ISYNA1, GET3, FEN1, SAT2, TTLL12, HNRNPA0, THYN1, AHCY, UBE2M, PNPO, NONO, RPL36AL, ZNF24, TCEA1, LIMD1, HSP90AB1, PSMD7, CPNE3, ZC3H18, HAT1, PEBP1, HDDC3, RPL13, TMED9, CCDC50, GZF1, GART, MRI1, RPL13A, ARL1, RDX, BZW1, SMC1A, GINS4, U2SURP, EIF3A, EIF4A3, GAPDH, HSPA4L, RBMX, LRRK1, PDLIM5, RECQL, ZHX2, POLD2, HMGB3, TWF1, HNRNPR, RFC2, KIF20B, DDX3X, LSM4, WDR70, SEC13, EZH2, ECH1, CAPRIN1, C1orf35, GPX4, DRAP1, PPP6R3, MDH2, CRELD2, TAB1, NBN, RFC4, ADK, GTF2H2, ZC3H14, BUB3, RACGAP1, BAG5, CPOX, CYC1, DSC2, PSPH, RPL34, SNRNP200, NARS1, TPI1, NPLOC4, GFUS, CC2D1A, WDR77, AIFM1, LANCL1, CREB1, UBA6, CSTF2, RPS23, PSMA5, LCMT1, PPP2R2A, CAT, RBM4B, HSPA1B, HMGB2, CCNA2, ANXA5, SP1, EXOSC8, UBXN7, NUTF2, PAFAH1B3, CCS, SBDS, DPYSL5, NUP43, NT5C3B, PYGL, TUBA1C, SYMPK, PLIN3, GARS1, PNP, PSMD1, UBQLN2, ZNF143, H2AC20, STMN1, ALDOA, ZNF346, MYH9, TARS1, GPHN, GRHPR, MECP2, ZFP64, CTR9, WDHD1, ACBD3, TUBA1B, CGGBP1, RBFOX2, POLDIP3, ELOB, PDLIM3, ADSL, TPX2, GTF2E2, ASF1B, SEPTIN7, CAST, TPP1, BICRA, CANX, DPY30, GTF2E1, ST13, DKC1, FKBP3, MAD1L1, GTF3C4, FLNB, DYNC1I2, TLE5, NABP2, TNPO3, KHDRBS1, COPB2, POLR1C, TFAM, SAMD1, DYNC1LI1, ATXN2L, ZCCHC8, TFG, ACAT1, DDX42, MLYCD, TSHZ3, NUDT21, ARID1B, ATIC, LRPPRC, LRRC59, UPF1, IDH1, ATP5F1C, PDXP, SRSF1, LBR, DBNL, PRPF40A, PSMF1, H2AC21, PREP, UBE2V1, LIG1, CIAO1, HCFC1, RCOR1, RPS15A, SMNDC1, AKAP8L, RBM33, PGAM5, SRSF2, TXNL1, PHPT1, HOXA5, MAT2A, NQO2, DR1, ATP5F1A, SMARCE1, FTH1, RPL36, CS, SNRPB, HMG20A, ZFAND6, ECT2, YWHAZ, CCDC97, PRC1, NUFIP2, SNRPD3, TAF4, NARF, NBAS, VDAC1, ZFP91, ERH, COPS7A, COA7, DYNC1H1, EEF1A2, DPYSL4, ZC3H4, NUP153, KIFC1, MAX, HSPD1, FAM50A, USF2, ABHD14B, CBR1, ZC3H13, CDK4, NELFE, PABPC4, RING1, POU2F1, PAF1, RAD21, PGD, RTCB, IRF2BPL, RPLP0, MAPRE1, PGM3, PRPF38B, CCT3, EDC3, SAFB2, PUS7, ATP1A1, SERPINH1, PFDN5, RPN1, SATB2, GSTM3, ERP44, MTAP, WAC, CELF1, CORO1C, LSM3, UQCRH, MCM5, ERO1A, RTF2, VPS4B, VCL, RPS24, RIF1, USP19, ALDH2, DHFR, NME1, ITPA, SON, IRF2BP2, EIF3D, ZNF276, PSMB3, MPHOSPH10, YTHDF3, TASOR, KIF2C, COPG1, PHF5A, NOSIP, MED15, TARDBP, GRB2, PRPF31, ATP6V1A, RBX1, PSMB5, STRBP, COX5B, RBM15, H1-6, HAS1, PPIA, UBLCP1, KLHL7, RPL31, HNRNPAB, NRF1, FABP5, HNRNPK, ATOX1, MICAL1, PLPBP, ANXA7, XRN2, TTC4, TBCB, OLA1, SHROOM1, EIF5A, PFN2, RPS8, XRCC5, CASP7, RPA3, C11orf98, PHF10, PPIL1, SERBP1, POLR3D, WBP2, EIF3H, IFT27, IGBP1, CBX1, IDI1, AURKB, DCTN2, XRCC4, RNF20, SKP1, METAP1, PPP1CC, ILF2, PNISR, ELAC2, ALYREF, PMF1, HNRNPUL1, FAM76A, GATD1, SAMD11, RHOA, CPLANE2, LARP4B, PCBP3, C4A, COASY, SEPTIN8, LIMA1, PBK, ZFR, LPP, KTN1, YWHAB, NIPBL, PPP4C, UBE2S, BLMH, MSH2, FSIP2, AKR7A2, GTF2B, BCAS2, SDHA, NANS, DIS3, HK1, PLAA, HARS1, SNRNP70, SPTAN1, CTSC, PEF1, HIBADH, CAND1, NSUN2, RPS17, ZNF787, RPS25, S100A11, SRP9, PAFAH1B1, PDHA1, ACO1, PDLIM1, GPR142, ORC2, PSMB2, ADNP, CSNK2B, AARS1, CYB5R3, ERI3, ARPIN, HS1BP3, EEA1, SUPT7L, RPS19, MACROH2A2, ENY2, CCAR2, RAC2, COX5A, DYNLL1, TRA2B, AIP, GCFC2, MKI67, MRE11, RRBP1, NUP50, TRMT1L, SEPTIN2, ARPC2, ZGPAT, API5, NFIB, GNL3, PSMA6, EDF1, ABCA10, PSMC4, VGLL4, STUB1, BLVRA, PSMB1, PABPN1, BRD3, BUD13, PRR12, POLR2I, SF3B5, H2AC25, PCNP, TOP2A, GRWD1, RPL35, PSMA2, FOXP4, SMU1, NLE1, PES1, NDUFA8, UAP1, PIAS1, LIMS1, NKTR, SLK, PRDX1, PUF60, DPYSL2, FLNC, HSPH1, U2AF1, ISY1, CALU, SMC4, SKIC8, NIP7, TIMCC, GTSE1, GDI2, RBM39, PSMC6, SFPQ, TTC33, RBM10, ZMYND8, UBE2D1, CXorf38, DLAT, TBR1, GOLGA3, RPL22L1, ANXA3, NCBP1, GRPEL1, H1-3, KIF11, PITHD1, NOP56, HDLBP, TRIM33, TOX4, MEPCE, NXN, PDIA3, GATA6, SAE1, PSMA4, SNAP29, LMNB2, SNPH, YWHAG, UCHL5, RLIG1, RNPEP, PXN, SEH1L, NOAZFP, ARPC1A, RGS10, EIF2AK2, EIF4E, ZNF691, SMCHD1, CCAR1, HDGFL3, ATRX, C1orf174, KIF5B, MED20, AK6, KIF4A, SLU7, TCP11, TSN, PACSIN2, ARID2, RANBP9, PPP1R8, GABPB1, NCKAP5, AKAP12, PCF11, POLA1, DHX9, IDH3B, SQSTM1, XIAP, RANBP2, HINT1, PSME3, HNRNPH3, G3BP2, RPS13, SMC6, JUN, APRT, PPID, RPS3A, CRYZL1, UGP2, GMPPA, GNPDA1, ZNF830, KRI1, TSSC4, TLE3, CCDC12, DDX39B, UCHL3, TXNRD2, PHF3, ABLIM1, IPO4, BRD10, PHIP, THRAP3, RUFY1, TBCE, MAT2B, SART1, ADRM1, TOR1AIP2, MYBBP1A, OGA, ARF4, DCTN1, NSFL1C, IDH3A, ACIN1, RARS1, NCAPH2, NSF, RPL6, HEATR3, PRDX3, ZYX, THUMPD1, FLYWCH2, RPRD1A, WDR82, ARCN1, CKAP2, GMPS, PTBP1, KPNA1, RACK1, RNF25, AS3MT, CHMP4B, CBFB, PSMD3, EIF4A2, BAG6, HELLS, DBN1, SETD1A, SNRPF, RO60, BRIX1, H1-10, PRDX2, SAMM50, TRA2A, ADPRS, APOB, SCAF4, GMFB, LSM12, SRM, RPS6KC1, TRMT2A, CELF2, RANBP3, ALKBH5, TMEM263, THOC6, TSNAX, USP34, XPO5, RPL36A, SMARCA4, UROD, SMC3, LARS1, MTA1, SET, EIF3CL, EIF4G1, EXOSC2, GLUL, SNRPB2, PSMC2, TPM4, C2orf42, RBM27, CHD8, KARS1, DDX46, CD99, SERPINB6, PABPC1, NKRF, MKRN2, FADD, PRMT6, PPAT, HNRNPH1, SHROOM2, POLR2K, GSTO1, APIP, KPNA2, CHMP1B, EXOSC6, MTREX, PPIL3, POLR2D, CHAMP1, NME2, CMSS1, PBRM1, WDR18, EIF2S2, UHRF1, SF3B4, USP15, MAZ, ZNF503, BANF1, CA2, CREBZF, UCHL1, HPF1, PAICS, ME1, DPF2, ZMYM3, IARS2, CPSF2, PBX2, TSR2, ZNF768, VRK1, ARHGDIA, CKAP4, SLC4A1AP, DDX5, PIN4, TMPO, SNRPE, CDK2, NVL, PPHLN1, CDK2AP2, ILKAP, OTUD5, HSP90B1, SF1, SCML2, NOLC1, CTCF, RNASEH2A, RPSA, PRPF8, NEDD8, CHAF1A, EPRS1, SUPT5H, PSPC1, CWC15, DNAJB6, UBR7, RPL28, CCDC86, FASN, UBL5, RPS28, PLOD2, TCP1, EGLN1, PCMT1, LCP1, APTX, ADISSP, MCM3, XRCC1, SARNP, ENO1, CMPK1, TAGLN2, DIABLO, MCM2, PGLS, DNTTIP2, HNRNPM, NUDC, UBE2O, SRSF11, CNPY2, SUMO3, PHF8, DCPH1, BUD31, RBM12B, HSPA8, RAE1, RBMX2, CTBP1, CCT7, ATF3, ATP6V1G1, SMARCC2, GPATCH11, PIR, RPL12, TUBB6, PLRG1, RPS29, FN3KRP, HNRNPD, HUWE1, ASH2L, ACOT7, DERPC, ACTB, MOB1B, TLE1, TOMM70, WDR26, UNC119B, SEPTIN9, ZC3H15, ZIC2, FH, GIPC1, DACH1, EIF3B, INTS13, DSTN, NAE1, RPL23, NIT1, CHERP, SURF2, RPS20, SDCBP, MCMBP, MAPRE2, MED4, EIF1AD, SMARCB1, FARSB, SSBP3, SCAF8, QSER1, RPL22, LIG3, KHDC4, RBM8A, UIMC1, LRRFIP1, NCOA5, HSPA5, ADAR, SPART, KDM3B, TRAFD1, ZNF326, ETFA, CHAF1B, GPATCH8, RPA2, GOT2, RCC2, ACTA1, GTPBP4, CREBBP, ASXL1, DDX39A, CYB5A, CUL4B, CXXC1, TOP2B, PGM1, POGZ, TXLNG, PDHB, RPS5, MYDGF, BSDC1, RPS16, PHC2, ESS2, SUPT4H1, NELFCD, SF3B6, NCOA6, MYEF2, PNN, PDIA6, PGP, VCP, PRRC2C, HNRNPLL, RPS26, CLEC16A, HPRT1, PGM2, FOSB, DDI2, SLC25A3, HDGF, USP11, PPM1F, IGF2BP1, RNH1, IMPDH1, FHL1, PPP4R2, IMPDH2, EIF2B1, ATF7IP, ADD1, RRP1, DIDO1, ENSA, CIAO2B, NCBP3, COPB1, HNRNPU, ACTN4, TUBB4B, NTMT1, BAG4, NSD3, PRKCSH, UFD1, ANXA6, GSPT1, NAP1L1, PRPF6, ZNF687, AKAP8, PHB1, EIF4H, SSB, CDKN2A, THOP1, RPL18A, SERPINB1, LYAR, NAA50, LARP1, ATP5F1B, RTRAF, RPL29, CAD, XPO7, IK, CCNT1, LUC7L3, ARL3, NUDT4, NXF1, GTF2F2, ELAVL1, TOMM34, EIF1AX, CPSF7, CALM3, CDC73, RPL30, PAPSS2, ZNF148, CCT5, PTPA, DPP9, OXSR1, ATP5MF, GLO1, PFAS, ZNF629, RBM3, NTPCR, PPP1R7, TRMT61A, RPS11, LASP1, LIN28B, ELL, TBL1XR1, CCNK, PCBD1, PCNA, FOXJ3, SMS, SRSF10, SMARCA5, CTDP1, AHNAK, NHLRC2, CLIC4, CAPZA2, USP5, WTAP, HNRNPF, PALLD, FUBP3, PITPNB, CSRP2, SUGP2, SMAD4, ARID3A, DNAJB1, HOXB9, MEIS2, DDX50, POLD3, CKB, MAP2K1, POLR2G, ADH5, EIF1, PSME1, NFATC2IP, CECR2, CDK11A, GPKOW, THOC2, RNF114, PSMB4, PCYT1A, KMT2D, PLCB3, OAT, FKBP5, PDIA4, MDP1, SF3A2, FLNA, ANKRD54, USP7, BUB1, COPS5, SLC3A2, ALDH1A2, PRDX4, SSR4, SMARCC1, RBM22, ALB, ARF3, RPS27, DNMT1, SREK1, PRRC2A, CNN3, GLUD1, BRD4, PDCD5, GLRX3, SCAF1, PSMD4, ESD, NELFA, CENPF, ABCE1, BRD8, RPS14, TCF7, TCERG1, RFX1, DTYMK, PSMD12, RFC3, G3BP1, RPS10, PLS3, SPTBN1, PCBP2, MBNL1, TKT, MORF4L2, UBQLN4, HDAC1, SF3B2, PEA15, MYO15A, CSDE1, TEAD1, DUSP3, RAD1, RSKR, CENPV, DDX19B, PFDN1, GINS1, PSMA7, SULT1A1, TOPBP1, EPB41L2, DDX17, CNBP, CRIP2, KPNA3, CPSF6, CIAPIN1, HP1BP3, SRP14, ACO2, SEC22B, EIF2S3, RBBP5, VBP1, PFDN2, MDH1, CBX8, ANXA2, RPL37A, IQGAP1, INCENP, MATR3, HNRNPUL2, THOC3, TNPO1, CRTC1, SUCO, ARID3B, NUP37, NKX1-2, QKI, ELOC, SAMHD1, SNRPA, EXOSC4, ASNS, CRKL, BPNT1, RPL17, RPS18, UBL4A, OTUB1, H3-7, CAPNS1, PHAX, ERVFC1, NUMA1, UQCRC2, SPAST, GMEB1, SWAP70, NUP93, TRUB1, GANAB, PFN1, COPS6, RAB11A, FUS, RAD23A, SARS1, SAAL1, PA2G4, RPL26, H2BC21, CERKL, TPT1, PCBP1, ARID1A, SND1, FTSJ3, RTF1, DCUN1D5, CWC27, BMI1, SRSF6, RPL10A, STAMBP, UBXN1, PSME3IP1, SNRNP40, SIN3A, SRRM1, COX4I1, PAK2, BAG3, NISCH, WRNIP1, PAFAH1B2, SNX3, GRM1, RPL27A, SRSF7, PRDX5, MYG1, FBXO22, SAP30BP, KIF23, WDR43, MCTS1, MIS18A, TPM2, HMCN1, ILF3, RNF2, RPL27, RBM12, CSTF1, BCL9, HSPA4, SDF2L1, HNRNPA2B1, SNRPA1, HSPBP1, DNAJA4, IGF2BP3, PHGDH, ACADM, MARCKS, GLOD4, CIRBP, SUCLG1, RSRC2, NUDCD3, FOXK2, CPSF4, VARS1, BACC1, EXOSC1, CR1L, TIAL1, ZNF703, FAF1, PRKDC, BAZ1B, RRS1, PRDX6, PHC3, MPST, ZNF207, TADA3, WIZ, MSN, BCL10, LAMTOR1, RCN2, JPT2, DCPS, USF1, HSPA9, DYNC1LI2, RBBP7, RPE, EIF3G, USO1, SIRAL1, FBL, PPP1R2, HTATSF1, SF3A3, RAVER1, SSRP1, NAA15, SRA1, FKBP4, RSL1D1, FGF18, RPL7A, CTSB, PRPF4, PRPS2, CTPS1, TIA1, GALM, BOD1L1, SLC25A5, GALK1, XPO1, CRYGD, PPIL4, ZNF428, PPP2CA, IPO9, FOXP1, DNAJA2, MTPN, NKAP, CDK5, DHX38, RANBP1, RBM17, CCDC125, RPL38, EIF6, PRPF19, BID, CCT6A, NPM3, TLK1, SNRPD1, UBP1, HNRNPL, UBFD1, SPOCD1, LRPAP1, ANXA11, IRGQ, MAPKAPK3, NCAPH, SUGT1, PRRC2B, CPNE1, CNN2, ACTN1, RRM1, EFTUD2, HNRNPA3, RPS7, LDHB, COPS8, MACROH2A1, DBR1, FIP1L1, UBE2I, SAP130, EWSR1, TACC3, BCCIP, FOXK1, PGRMC1, TXNDC17, PHF6, BAG2, ARFIP2, VIM, TFAP2B, UBE2Z, CD2BP2, CTTN, TAF3, IPO7, SLC16A11, HEXIM1, TPR, RPRD2, STIP1, EEF1A1, SAFB, YLPM1, DHX15, SGTA, LENG1, PHC1, ARF5, NASP, AATF, USP14, RNPS1, YAP1, HYOU1, SAP18, SEPTIN11, SNRPD2, UBTF, ZNF516, RBMXL1, ANP32A, ACLY, WDR1, CLTA, ZC3HAV1, MPI, QRICH1, HSP90AA1, CDH22, UCK2, MANF, KLC1, AASDHPPT, ZNF837, RAD51AP1, PAPOLA, CDC37, JMJD6, MTHFD1, LOC102724023, IRF2BP1, BLM, MYL6, PSAT1, RPS27A, UBA1, AKR1A1, BIRC5, NUP98, ARPC4, PPA2, TRIR, PEPD, EEF1D, TXNDC12, COTL1, PRPF39, THOC7, UBE2D3, SFSWAP, ACACA, FAM3A, SCRN1, TMED10, ACAT2, RPRD1B, RBBP6, CCT4, CDK12, PARK7, BABAM1, BCLAF1, PPP1CA, SNRPG, UGDH, IMMT, DNAJC9, MED1, DNAJC17, SP3, AAGAB, YWHAH, PPM1A, ADSS2, SPIN1, GOLGA2, ATXN3, DNAJC7, CDC34, RPL4, C9orf78, PAPSS1, CLNS1A, CCT8, HIRIP3, CTBP2, AAMP, ZNF280C, KDM8, FBRS, TPM3, ZWINT, RAB10, APEX1, AHCYL1, STRAP, CHD4, SUB1, ANLN, TRIM24, TIPIN, WBP11, YWHAE, TXLNA, DFFA, CSTF2T, KATNAL2, MAPK13, EXOSC10, TRAP1, LMNB1, SCLY, TALDO1, PPIE, CDKN1A, MARCKSL1, HMGN2, RPL37, UBR5, RPL35A, ALDH7A1, DLD, RUVBL1, NIF3L1, FUBP1, CTNND1, CWF19L1, CAPZA1, FHL2, TP53BP1, CHORDC1, PRPF3, GNB4, MTA2, PTPN11, UQCRC1, NAMPT, PPA1, PML, RUVBL2, GFM1, ADO, EHMT1, EXOSC9, ZPR1, WDR33, GINS3, PSMD13, RALY, MEGF8, VPS29, VAPA, RRP9, CMTR1, QNG1, KPNA4, COPS7B, YY1, ZC3H8, TWF2, EBNA1BP2, TTK, PGK1, PPM1G, DNAJC8, CSK, SHMT2, RAD23B, BROX, NT5DC1, CTNNBL1, GINS2, TES, SF3B3, RBM14, EIF3E, EEF1B2, HADHA, SCAF11, PHRF1, TRIM28, SF3B1, QARS1, SLC25A6, DAZAP1, PTGES3, SPDL1, TTC1, CARM1, RPS4X, NCBP2, SORD, SMC2, ATP5PB, VDAC3, PQBP1, TRMT6, TMX1, CSTB, RPL18, UPF3B, NUCB2, VTA1, TIMM13, RPS21, CCDC117, LDHA, UBAP2L, SPAG7, LSM6, SRSF9, SSU72, BOP1, ANKRD17, IST1, SNRPC, PPP5C, FAH, SRSF4, RBM25, GTF2I
Column: 41467_2022_32689_MOESM9_ESM.xlsx-fig_3d-Nucleus-Gene_Symbol

Genes (884): ADRM1, TP53BP1, BAG2, TCERG1, CNBP, DYNC1H1, RNH1, SSBP1, RPL23, ZC3H18, EEF1A1, RPS16, UPF3B, HSPA8, ZC3H4, PAK2, RANBP3, DRAP1, PGAM5, NCOR2, PSMA1, UBE2S, GALK1, RPL36, TUBB, GTF2I, TBCA, NSUN2, TXN, NUCLEOLIN, RPL24, HMGCS1, RPS6, SLC25A5, SNRPG, BANF1, CHORDC1, RPL18A, KTN1, SMARCC1, BAG3, ASNS, CNPY2, RPL36A, TPP1, RPL6, UBA2, PDLIM1, HMOX2, ERP44, HGS, PSIP1, LMNB2, FLOT1, VCL, ANXA11, MED1, DDX1, ALDH1B1, PSMD14, CSE1L, MED15, ENAH, ESD, RPL4, RANBP9, CCT4, RPL32, PLOD2, UCHL3, PRRC2A, MARCKS, RAD23B, PCNA, PDLIM5, EIF3G, EEA1, TPM1, SCRIB, CNOT12, MTA2, NPM1, CALR, HNRNPDL, PGLS, UBE2C, EIF4B, HEXIM1, XPO1, CEP170, EWSR1, RCC2, PRDX4, ZNF703, DNAJA1, U2AF2, TFAP4, FLNB, G3BP2, DSP, RPS3, HTRA2, OCIAD1, NDRG1, PEAK1, SERPINE2, SEPTIN2, UBQLN4, CCT2, AKR7A2, TACO1, RBM17, CTSC, YBX1, GORASP2, TRIM28, PAFAH1B3, PPM1G, HNRNPF, ALDH1A2, RBM8A, PACSIN2, AKAP12, TRIM33, CD2AP, C1QBP, CELF1, HDGFL2, HMGB2, HNRNPR, TTLL12, PTGES3, AHSG, CCS, PRDX2, CSDE1, RPL22, RPL13A, RPS17, ACACA, ANLN, CPNE1, LMNB1, RARS1, AHCY, RPL10A, HMGB1, SEC13, FAM50A, BRD8, CCT8, CS, VIM, XRCC5, NPM3, MTPN, TFG, H1-10, MDC1, AHNAK2, TFAM, TRA2B, NAP1L4, POU2F1, RPS20, LSM4, ATP5F1B, RPL39, SERBP1, NUCKS1, DEK, TXLNA, PIN4, SSU72, SPEN, EPS15L1, SRRM1, CHD8, PPA1, THOC7, PRDX3, EPS15, EEF1D, FKBP4, FSCN1, TTC1, SUPT5H, MRE11, MDH2, PRDX6, NME2, ALDH9A1, TAF15, CPSF7, UCHL5, INTS10, CACYBP, ZC3H14, LAMC1, HDDC3, BLVRB, NUMA1, MCM4, MAP1B, PMPCB, UQCRC1, FUBP3, BCL7C, CHMP4B, AIFM1, CLNS1A, MCM7, EIF4H, HMGB3, GATAD2B, TBCB, RPL14, CYP51A1, MCCC1, RACK1, CCT7, NOSIP, HNRNPA2B1, PPIA, DKC1, ACADSB, BCAS2, PSMD13, HDLBP, LARP4, PTK7, EEF1G, MKI67, CLHC1, RPL5, SNX3, RBBP4, PALLD, PA2G4, PLIN2, YWHAB, NUP50, IRF2BP2, CTSB, FKBP1A, HPRT1, GNB4, BSG, PSMD10, SLC4A1AP, RPS24, ZC3HAV1, SF3A3, GSTP1, RAB10, ATF2, KATNAL2, PRRC2C, RPL21, WAPL, SBDS, CPOX, TXNDC5, CAPNS1, MRPL11, SPTBN1, GOLGA2, TUBB4B, UCHL1, GART, RPLP0, PARP1, SRM, SF3A2, SNU13, AHSA1, FH, DFFA, RCC1, TXNDC17, KLC1, RUVBL1, NCAPH, CANX, EPRS1, SF3B4, ACTN4, CFL1, MAP4, SPART, CAP1, LSM8, TUBA1A, RPL7A, PRDX1, HS1BP3, SPTAN1, KDM3B, MATR3, ACTB, RPL31, FUS, PSMB2, EIF6, RPA3, MCM6, RPL27, RPL26, PCF11, MED4, GSPT1, AK4, RAN, STRAP, YWHAG, SRSF2, RPA2, SNRNP70, ZNF503, CLIC1, H2AC25, RRBP1, DHX9, FKBP3, CCDC6, TXNDC12, NUCB1, EIF5, DDX3X, UBQLN2, NIPBL, CDC5L, MARS1, CYCS, HNRNPA0, BICRA, DUT, YLPM1, TP53, KHDRBS1, RANBP1, LACTB2, CNN3, PRPF8, SCRN2, CTBP2, HADH, P4HB, CAD, SF3B2, RPL23A, HSPA5, QSER1, HCCS, MYDGF, WBP11, HSPH1, ANP32A, PHF6, RCN1, RPS10, TMF1, RBM33, PNN, ILKAP, GPKOW, PUF60, PDIA6, TARDBP, SMARCE1, DLG1, NSFL1C, DDT, VTA1, GINS2, ITGA5, PFN1, SRSF6, MCM2, LAMTOR1, PSMD1, MAPRE1, FOXK1, SF3B3, ALDH18A1, LOC102724023, RPS13, HNRNPH2, FOXC1, RBM15, IRS4, ATP6V1A, RBFOX3, PTPRF, AMOT, PPP1R7, ALDOA, ACTA1, HSP90AB1, SEC16A, STMN1, GRHPR, PML, BCLAF1, TERF2IP, COPS4, SFPQ, PPIH, SIN3A, MAT2A, GRB2, C1orf35, SF1, NTPCR, SERPINH1, HTATSF1, SNRNP200, S100A11, IRGQ, POLR1C, ZPR1, STIP1, GCC2, ECHS1, UBAP2L, PRPS1, FLNC, NUDT5, ETFA, TCF20, DHFR, ANP32B, THOC3, LRPAP1, CDC37, RPLP1, ALDOC, KRAS, RPS3A, HNRNPH3, SRRM2, RPL12, AASDHPPT, GIGYF2, PSMA3, EIF1AX, FLNA, RBMX, GOPC, RPL8, AIMP1, EIF3I, SCD, ABHD14B, CAND1, SMC1A, UBE2D3, AFDN, PCCA, DNAJC7, DNAJA2, ACTBL2, PGK1, SET, CTBP1, PTGES2, RBBP6, RNF40, GPHN, PSPC1, FKBP10, LUC7L2, PCNP, BAG6, NASP, PDIA4, PHAX, PSPH, SCAF4, NUCB2, SRSF7, RPS8, EIF5A, HNRNPAB, MEIS2, VDAC1, ASF1B, DPF2, THRAP3, BOD1L1, EIF4A1, SHMT2, GOLGA3, EDF1, ACTN1, VDAC2, UBE2M, PCBP1, FASN, ERO1A, RPS4X, KPNA2, RBM12, XRCC6, PPP2R1A, RPS25, TCP1, FDX1, ENO1, UBE2NL, TMPO, PSMC1, PPA2, MYCBP, TIMCC, PLS3, SH3GL1, ALB, RHOA, DDX19A, H2AC20, ZHX2, TPT1, HSP90B1, USP7, PRKCSH, HMBS, TACC3, QKI, AARS1, TES, TRAP1, RANGAP1, NEFM, CSTF2, ARID1A, LDHB, ZRANB2, DYNLL1, POLDIP3, GLRX3, CBX3, MCM3, RPL34, SAP130, ADAR, RNF20, HNRNPA3, RPS5, IARS1, RPL37A, GATAD2A, MPST, ILF3, RPS15A, CCT6A, RPE, RPL13, DCTN2, ATP1A2, ZFR, IMPDH2, PKM, GPATCH8, ADSS2, INIP, PBK, EZR, OLA1, PSMC4, GSTO1, SF3B1, HNRNPD, ZHX3, CIAO2B, SFSWAP, DLD, SNRPC, DDB1, ABCE1, HNRNPC, BPNT1, ACO2, DSTN, TALDO1, MAT2B, SCAF8, CBR3, H2AZ2, ELAVL1, MCM5, RAVER1, GANAB, ACLY, HSPA4, YWHAZ, GLOD4, ARHGDIA, PPP1R8, RPL10, CTTN, COX5A, KHSRP, COA7, CDK1, DARS1, TSSC4, ZNF326, CKAP4, CIAPIN1, IGF2BP1, LONP1, ZYX, RPS19, EIF4A3, RPL29, PTBP1, MIF, HNRNPH1, YARS1, JUN, ATXN2, FOXJ3, RPL19, TRIP6, HSP90AA1, DNAJB1, CHTOP, CHCHD3, LDHA, ACAT2, IWS1, AGFG1, STUB1, RBM10, TOX4, SLC16A11, PDCD5, DDX39B, PSMC3, EIF3CL, GLO1, UBXN7, BICD2, MIER1, AK2, CLTC, RTN3, SRSF11, CCT5, TUBA1B, DTYMK, EMC8, ACBD3, ZNF687, PABPC4, DNAJC8, PFAS, KIF5B, VCP, DBN1, LMNA, ELOB, RBM39, MYH9, GMPS, RIF1, LGMN, NONO, HNRNPA1, VARS1, DBNL, ACIN1, TIPRL, ACAT1, PSMD4, NUTF2, UBAP2, HNRNPM, CREG1, BRD4, GRPEL1, SYAP1, TAGLN2, TXLNG, PAICS, TUFM, PSMB6, CCT6B, HCFC1, H2BC18, RPSA, HINT1, DPYSL2, SAFB, HNRNPK, JPT2, DYNC1LI1, SNRPA, SEC31A, RPS12, YWHAE, PDHB, SMARCC2, EXOSC1, FIP1L1, WDR77, PAF1, UBE2T, CCAR2, RBM3, HSPA9, PRPF40A, UBA1, NUDC, CCT3, TLE3, RPS23, RPL35, SRSF3, SUCLG1, TPM3, TIMM8A, WDR1, PSMA5, SGTA, NUP153, CPVL, AAMP, PARK7, IDH3A, PLIN3, RPS27A, RPL18, ATIC, CHERP, HDGF, TBL1X, CD2BP2, USP5, PGRMC1, DCTPP1, FUBP1, RPS26, GOLGB1, RCN2, SDF4, ADSL, RPL3, GTF2F2, CLTA, SRSF5, EIF2S2, CHD3, LIN7A, CREB1, RPL17, SEPTIN9, SF3A1, RPS2, AKR1B1, SYNCRIP, CAPRIN1, CHCHD2, PCMT1, RPL28, BCOR, PDE12, HNRNPU, PDIA3, RBBP7, DAZAP1, SEPTIN11, REXO2, MTHFD2, ERC1, PSMA4, CALU, RPRD2, FOXK2, OAT, AIP, GAPDH, RPS14, ZC3H13, NDUFA8, PAFAH1B2, CENPF, ARID1B, FHL1, PSMA6, CRKL, SUMO2, SFXN1, RABEP1, ATXN2L, CKB, ALDH2, PSMD9, SNW1, PSMB7, EEF2, NUDCD3, ARL3, RTF1, ST13, ACOT13, SSB, WDR33, SNX2, NME1, IMMT, TCOF1, CA2, TMOD3, SARNP, PRKDC, PCBP2, U2AF1, HOXA5, RPRD1B, TPM2, HYOU1, LIMD1, HNRNPL, TCEA1, CPSF6, PDCD6IP, LRRFIP1, PSMD2, SUGT1, DDX17, ZNF207, KPNB1, CLPB, PRPF4, H2BC21, SRRT, ALYREF, MPI, SUMO1, SPC24, YWHAQ, MAD1L1, MYL6, TPI1, TPR, PC, EPB41L2, CLUH, RBM4, TLN1, LEO1, RBM25, LUC7L3, PRPF19, APEX1, NAP1L1, ZC3H11A, PGAM1, MTHFD1, NCOR1, SRI, RPL27A, TKT, SCAF11, RPL7, SHTN1, ARF3, HSPA1B, SNRPD3, PHGDH, SNRPB, RBM26, EIF4E, DIABLO, AHNAK, PSAT1, RPL15, PRKAR2A, HSPD1, PEBP1, PABPC1, RPS18
Column: 41467_2022_32689_MOESM9_ESM.xlsx-fig_4b-2min-Gene_Symbol

Genes (929): CHD8, SMARCC2, HSP90AB1, PCMT1, BANF1, TPI1, CPOX, SUGT1, CNOT12, PABPC4, RANGAP1, RPL28, PDLIM5, DCTPP1, FLNA, PRRC2A, CHORDC1, ACTN4, ELAVL1, CREG1, SNU13, CLNS1A, ACLY, RPL8, MKI67, SEC16A, AGFG1, EXOSC8, ITGA5, PSMB6, SLC25A5, TTC1, RTN3, KHDRBS1, RBM39, SRM, RPL7, MAPRE1, PCF11, ALDH1B1, YLPM1, UBQLN4, TPM3, GANAB, PARK7, CPSF7, RAN, PCNP, CD2BP2, RPS12, RPA3, PSMD2, RABEP1, AHCY, PGRMC1, CNN3, CCT2, EIF4E, RPL32, DAZAP1, ATP5F1B, RBM27, ACOT13, NIPBL, SIN3A, RPL15, CHD3, RBBP6, RBFOX3, PRKCSH, ACAT1, CPSF6, HDDC2, MIER1, DNAJA2, NCOR1, AHSG, TIPRL, LUC7L3, ALDOC, PGLS, RPL14, DPF2, PALLD, GATAD2A, HCFC1, WDR1, GOPC, SF3A3, ENO1, HPRT1, RAD23B, EEF1A1, RCN1, RPE, CKAP4, SFXN1, BLVRB, TRIP11, SAFB, TTLL12, ZC3H14, RHOA, DDX17, GPI, RUVBL1, PSMD13, BAG3, HNRNPA2B1, ACTN1, RPL10, HMGB1, SBDS, CPNE1, NUSAP1, EDF1, SRSF7, ACTB, GMPS, TXNDC17, TLN1, CCT5, VARS1, OLA1, HNRNPL, PABPN1, AKAP12, HDGFL2, RPL27, ZNF687, NDUFA8, JUN, LAMTOR1, WDR33, PSMD9, JPT2, RPL22, MAP4, GRHPR, TXN, PSMA4, EXOSC1, CDK1, PBK, MARCKS, SERPINH1, ZC3H18, COX5A, GLO1, ADAR, REXO2, CCT8, DPYSL2, PGK1, MED15, CCT6A, PSMA6, FLNC, RNF20, SNRPD3, DFFA, ALDH18A1, MTA2, UBXN7, SNRPA, USP7, TPM1, NCOA6, OAT, TBL1X, ASF1B, ELOB, MBD3, CAPRIN1, LEO1, FOXP4, MCM5, BRD4, CTTN, PGAM5, HMOX2, HNRNPDL, HNRNPF, BPNT1, HSPA9, PAICS, CAND1, AIP, TACO1, DACH2, ST13, RPL23A, GCC2, BAG2, ACTA1, ALDH2, SPC24, PLIN2, GMNN, SCRN2, AKR7A2, RPL24, CTBP1, ASNS, TERF2IP, CTSB, EIF4B, TMPO, CNBP, RBM3, TMF1, ENAH, PSMB7, PAFAH1B3, FOXK1, RPS3A, HS1BP3, IARS1, RCN2, EIF6, SRI, STMN1, ALDH1A2, RPRD1B, STIP1, TFAP4, PDHB, ABCE1, PDE12, RPL6, LARP4, RPRD1A, HINT1, PC, LGMN, CALR, COA7, GTF2I, LUC7L2, LACTB2, RPS23, BTF3, PCNA, CFL1, EPS15, BCAS2, TXLNA, GPATCH8, SLC4A1AP, DHFR, PRDX3, PAK2, ARF3, SEPTIN2, PFN1, FLOT1, TCF7, RBM25, DNAJA1, RBM10, CYCS, HNRNPH1, SSB, MRE11, TUBA1B, FKBP3, CKB, ARL3, PML, TCOF1, PLIN3, SRSF5, PRDX6, MCCC1, ZC3HAV1, RPS19, QRICH1, TFG, RBM4, EIF4H, CELF1, SNRPG, MAD1L1, PLXNB2, KRAS, PGAM1, NME2, ATF2, ZHX3, NDRG1, CLPB, UBA1, DHX9, SUMO2, BOD1L1, EIF1AX, EIF5A, RPS13, TSSC4, HADH, EIF3CL, PCBP1, PAF1, ERP44, RBM33, PLS3, SH3GL1, KPNB1, MCM3, TBCE, SYNCRIP, ALB, PPP1R7, AK4, CS, CAPNS1, AIFM1, TIMM8A, BRD8, PSPH, PRPF4, PMPCB, TOX4, GPKOW, SNX3, UBE2NL, PTK7, SRRM2, CAD, RPL13, SSBP1, DTYMK, ESD, PPIH, RBBP4, DDX1, MDC1, APEX1, RACK1, AMOT, PDIA4, MIF, SFSWAP, TPP1, EIF4A1, EIF3G, BICRA, CLHC1, G3BP2, RPL30, RPS26, CACYBP, ATP6V1A, TMOD3, GOLGB1, BAG6, SF3B1, TUBB, AAMP, PHGDH, RPL3, LOC102724023, PTPN11, HCCS, RPL36, VTA1, PACSIN2, RPL36A, CCT7, GIPC1, EIF5, RANBP9, SCD, TUBA1A, RPL27A, FOXJ3, HNRNPH3, LRPAP1, LAMC1, NUTF2, HSPH1, NUMA1, RPLP0, PRDX4, SNRPC, ECHS1, PRDX2, SMARCC1, MAT2B, RARS1, VDAC1, SPDL1, EMC8, GRB2, SEPTIN9, MORC3, YWHAZ, KDM3B, RPS4X, SERBP1, PCBP2, MCM7, AKR1B1, RPS5, MTHFD2, RPS24, TBCA, RPS6, ZNF207, PPA1, HSPA4, GSTO1, CBR3, GALK1, ATXN2, DBN1, ZMYND8, PSMA5, TCERG1, CCT6B, FASN, CCDC6, EPS15L1, FSCN1, DCTN2, DDT, S100A11, SCRIB, ACBD3, GPHN, SLC3A2, HTATSF1, KHSRP, DLG1, RPS15A, GNB4, NUCB1, PTPRF, HNRNPC, DARS1, CHERP, UBE2C, PCCA, H2AZ2, LSM4, TPM2, ANKRD17, RPRD2, NUCKS1, EEF1D, LDHB, EEA1, NCOR2, EIF2S2, LIMD1, SHMT2, SF1, MTPN, CDC37, RPS18, ACO2, ZYX, CPVL, SAP130, SF3B4, PHAX, PSMD14, PRPF8, BSG, H2AC20, PRPF19, OCIAD1, RBM12, PNN, FOXC1, PSMC3, RPS27A, NOSIP, SNRPE, GATAD2B, USP5, RPL10A, HNRNPR, SF3B3, TIAL1, H1-10, PPIA, FAM50A, RPL12, IRF2BPL, SSU72, HNRNPM, RSF1, PSAT1, MAT2A, IDH3A, FKBP4, C1orf35, GLRX3, U2AF2, YARS1, XRCC5, CCS, PSPC1, RPL34, UBE2D3, RAB10, RPL29, RPL7A, ANP32B, RBM17, IRGQ, TUBB4B, ZNF326, CHMP4B, LONP1, ZC3H11A, RPS25, FOXK2, FLNB, U2AF1, ALYREF, RPS8, AFDN, GABPB1, TPT1, TRUB1, SCAF11, ZFR, SFPQ, UCHL5, ZC3H4, RPL39, PSMD10, TP53, PPP1R8, PPIF, PTGES3, RPLP1, NUDC, EZR, PABPC1, RPL17, TCEA1, FHL1, ACAT2, CNPY2, RANBP3, KTN1, WBP11, UBAP2L, MYL6, NAP1L4, PRPF40A, IWS1, VIM, PDCD5, EPB41L2, SRSF11, SNRNP70, RRBP1, RPL18, PSIP1, NUP50, RAVER1, MRPL11, AK2, GOLGA2, EPRS1, XPO1, TARDBP, PSMA1, FDX1, SPEN, NTPCR, CBX3, CAP1, TPX2, HSPA1B, ANXA11, IGF2BP1, HNRNPH2, RTRAF, DSP, CSTF2, CRTC1, UBQLN2, HMGCS1, SUCLG1, SGTA, ZPR1, CALU, YBX1, NUP153, GRPEL1, COPS4, CIAPIN1, RPL35, AHNAK, AARS1, RPL26, SPART, ILF3, PSMC1, NASP, DLD, TPR, PKM, PSMA3, RPL37A, CCT3, ZNF703, P4HB, HNRNPD, TXNDC5, RPS16, NUDCD3, CLTC, PPP2R1A, SART1, GTF2F2, DYNLL1, LMNA, PGM3, HSPA5, DEK, BCOR, PEAK1, MCM6, ATP1A2, TIMCC, LMNB1, PSMC4, MEIS2, DNAJB1, CA2, PLOD2, QKI, DDB1, IKBIP, CSTB, UQCRC1, CSDE1, SF3B2, CANX, CDC5L, NCAPH, TCF20, SLC16A11, RPL23, THRAP3, PPM1G, H2BC21, HSPD1, DNAJC7, SERPINE2, UBE2M, HMBS, ZNF318, PTBP1, HMGB2, HOXA5, HYOU1, HNRNPAB, WAPL, MED1, ADRM1, ANLN, TRA2B, ACTBL2, FUBP1, TP53BP1, BRD2, YWHAQ, DKC1, CCT4, TAGLN2, GOLGA3, TUFM, INTS10, PSMD4, TAF15, QSER1, SRSF3, FUS, PAFAH1B2, HNRNPU, KPNA2, ANP32A, HTRA2, SPTAN1, PHF6, HDGF, KATNAL2, ZC3H13, AIMP1, ARID1B, MCM2, NCOA2, IMMT, SCAF8, HSPA8, NPM3, SRSF1, GINS2, UBA2, CHTOP, RPS2, MPST, SCAF4, VCL, RBM15, HDDC3, PA2G4, NSFL1C, HNRNPA1, SNW1, DYNC1LI1, FKBP10, GLOD4, DDX39B, RPL31, TKT, GSTP1, INIP, IRF2BP2, ILKAP, DDX3X, CRKL, ZRANB2, EEF1G, CLUH, DIABLO, ADSL, RPA2, ARID1A, LDHA, RIF1, TRIM33, MTHFD1, POLDIP3, TLE3, LSM8, GAPDH, SUMO1, SUPT5H, ERC1, SF3A1, LIN7A, NONO, ANXA5, MYH9, ACIN1, HNRNPA0, MARS1, GART, AHNAK2, HEXIM1, CLTA, HNRNPK, TALDO1, FOXP1, YWHAG, RPSA, DUT, NUCLEOLIN, CHCHD2, RBM8A, FIP1L1, CTSC, MAP1B, POU2F1, MCM4, FUBP3, MYDGF, ETFA, ALDH9A1, KIF5B, TRIP6, SNRNP200, SF3A2, LRRFIP1, RPS20, AASDHPPT, KLC1, TRAP1, ATXN2L, SMC1A, XRCC6, NUCB2, PRRC2C, ZNF503, WDR77, CIAO2B, RPL18A, MED4, PSMD1, RPS14, YWHAE, NME1, NAP1L1, IMPDH2, PEF1, PDLIM1, ACADSB, UBAP2, EIF3I, EEF2, PDCD6IP, PDIA3, PEBP1, DSTN, PSMC6, RMDN1, RPS17, TXLNG, CYP51A1, CLIC1, ABHD14B, YWHAB, CCAR2, RPL21, EWSR1, GORASP2, TXNDC12, SPTBN1, RBM26, POLR1C, RANBP1, GAA, SDF4, DYNC1H1, FH, AHSA1, CENPF, UCHL3, VDAC2, UBE2T, TBCB, FLYWCH2, STUB1, TES, ERO1A, IRS4, BCLAF1, FKBP1A, CSE1L, DBNL, ZHX2, VCP, UCHL1, RPL4, PUF60, DDX19A, PIN4, LMNB2, SET, PBX1, ALDOA, ACACA, SRRM1, MDH2, RPL19, PARP1, ARHGDIA, BICD2, RPL5, EIF4A3, CORO1C, DNAJC8, PRDX1, CREB1, TCP1, MYCBP, RPS10, TACC3, STRAP, RNH1, HDLBP, SEPTIN11, SEC13, SRSF6, RPS3, GIGYF2, TRIM28, SMARCE1, PPA2, SRRT, RNF40, RCC2, SNX2, HSP90AA1, GSPT1, SARNP, THOC7, THOC3, SEC31A, NSUN2, TFAM, ELL, ECI2, H2AC25, RBMX, MATR3, RCC1, SYAP1, C1QBP, H2BC18, SNRPB, NUDT5, DRAP1, HNRNPA3, RBBP7, PRKDC, SRSF2, CEP170, RTF1, PRKAR2A, PRPS1, CHCHD3, RPL13A, SHTN1, CTBP2, HMGB3, PFAS, NPM1, PDIA6, ATIC, HSP90B1
Column: 41467_2022_32689_MOESM9_ESM.xlsx-fig_4b-5min-Gene_Symbol

Paper: PMC9392063 (part 5 of 7)
